Paper: PMC12051386
Gene lists read by software from the paper's tables and supplementary files (Rummagene). Names were converted to human gene symbols, whatever the organism studied; row order is not kept.

Column: hcae200_supplementary_data.docx-0-Gene
Genes (20): APOE, PNPLA5, COMT, CYP2C9, F5, CYP2B6, F2, CYP3A5, CYP3A4, CYP1A2, GLP1R, CYP2C19, DRD2, SULT4A1, CYP2D6, ABCB1, SLCO1B1, MTHFR, OPRM1, VKORC1
